Paper: PMC2902731
Gene lists read by software from the paper's tables and supplementary files (Rummagene). Names were converted to human gene symbols, whatever the organism studied; row order is not kept.

Column: 11248_2010_Article_9411.nxml--Protein
Caption: of expressing recombinant human proteins in transgenic animals to date are summarized in Table **1**  Expression of recombinant human proteins in the milk of transgenic animalsAnti-CD20 mAbSERPINA1AFPGAALALBASERPINC1REG3ABCHECELSERPING1CATSOD3EPOFIBFIXFVIIFVIIIGHIGF1IL2LTFLYZNGFPROCALBtPAmCol18a1aCalc1b
Genes (22): LTF, GAA, IGF1, F8, SOD3, PROC, FGB, ALB, REG3A, IL2, FGG, SERPING1, BCHE, CEL, SERPINA1, CAT, EPO, NGF, SERPINC1, LYZ, AFP, FGA
